Source: Rummagene, which extracts columns of genes from supplementary tables. Genes are given as human symbols even where the study used another organism, and not in the table's order.

Genes (5): SP2 SP1 SP5 SP3 SP4
Column: 12889_2024_Article_21201.nxml-Table_2-AAS1

Paper: PMC11727262
